Source: Rummagene, which extracts columns of genes from supplementary tables. Genes are given as human symbols even where the study used another organism, and not in the table's order.

Genes (30): ACTC1 ASCL1 BACH2 CDKN2A CEACAM5 CXCR4 DNMT3A ERBB2 HBB HBG1 IL1B IL1R2 KLF4 KLK3 LIN28A MYOD1 NANOG NEUROD1 NKX6-1 NTF3 PDX1 POU5F1 RHOXF2 SOX17 SOX2 TERT TET1 TTN VEGFA ZFP42
Column: thnov07p2775.nxml--DBD
Caption: Summary of key results from engineered transcription factors being applied to endogenous genes in mammalian cellseZFPK562VP64BJ FibroblastvErbAp65dnmt3aeTALEKLF4293FT293TKLK3CEACAM5ERBB2miRNA302aNIH3T3MEFsHepG2Hep10VP16ES-NSCTET1HBBDNMT3a-3LdCas9CXCR4NANOGHBG1MYOD1VEGFATERTIL1BIL1R2NTF3VP160SOX2OCT4VP192hESCSOX17PDX1NKX6.1SAM systemZFP42ASCL1LIN28APOU5F1P300 CoreMYODVPRNEUROD1RHOXF2TTNACTC1CasilioDNMT3ABACH2CDKN2ADNMT3a-3l

Paper: PMC5562215
